Paper: PMC3319329
Source: Rummagene, which extracts columns of genes from supplementary tables. Genes are given as human symbols even where the study used another organism, and not in the table's order.

Column: v1.xml-Table_3-Unnamed_0
Genes (7): CXCL8, H3-3A, IL1B, LGALS3BP, OAZ1, S100P, SAT1

Column: v1.xml-Table_4-Unnamed_0
Genes (8): CXCL8, DUSP1, H3-3A, IL1B, LGALS3BP, OAZ1, S100P, SAT1
